Paper: PMC9982594
Source: Rummagene, which extracts columns of genes from supplementary tables. Genes are given as human symbols even where the study used another organism, and not in the table's order.

Column: ADVS-10-2206169.nxml--Epigenetic_regulators
Caption: RNA and then covalently bind with DNMTs, resulting in hypomethylation of newly synthesized DNA.[ **1**]  Epigenetic drugs for solid tumors that are in clinical trials (clinicaltrials.gov)DNMT1, 3A, and 3BDNMT1EZH2DOT1LType I PRMTPRMT3PRMT4PRMT5PRMT6HDAC class I, class II, and class IVHDAC class IHDAC class I and class IVHDAC 1, 3, and 6HDAC1, 2, 3, and 10HDAC6IDH1IDH2LSD1BETBRD4
Genes (12): BRD4, CARM1, DNMT1, DOT1L, EZH2, HDAC6, IDH1, IDH2, KDM1A, PRMT3, PRMT5, PRMT6
